Paper: PMC13702778
Source: Rummagene, which extracts columns of genes from supplementary tables. Genes are given as human symbols even where the study used another organism, and not in the table's order.

Column: v1.xml-Table_1-Gene_Symbol
Genes (7): TGFB1, LAG3, PDCD1, CTLA4, IL10, CD274, HAVCR2
